Paper: PMC13662720
Source: Rummagene, which extracts columns of genes from supplementary tables. Genes are given as human symbols even where the study used another organism, and not in the table's order.

Column: v1.xml-Table_2-Targets
Genes (7): ACAT1, ARG1, GLS, IDH1, IDO1, PDK1, SLC1A5
